Gene lists read by software from the paper's tables and supplementary files (Rummagene). Names were converted to human gene symbols, whatever the organism studied; row order is not kept.

Genes (28): ACYP2 ADCYAP1 CA10 COL1A1 CRKL CSNK1G2 CXCL1 EFNA3 EIF1AD FAM107B FYN GJA8 GRB2 HS3ST3A1 IGFBP1 LILRB2 NRSN1 PAPSS1 RBM39 RPSA SCG3 ST3GAL2 ST3GAL6 STAT3 TENM4 TFF1 TMEM132A UNC5D
Column: fpubh-10-852572.nxml--Unnamed_0; Data_Sheet_1.XLSX-Secondary_MR-Unnamed_3
Caption: of the MR analysis, MR-Egger, and Weighted Median approaches were performed. Twenty-eight plasma proteins (**Table 1**)  Results of Mendelian randomization (MR) analysis of the associations between workplace environments and plasma protein levels using three MR methodsOutcomesNoisyIGFBP1SCG3ST3GAL2ST3GAL6UNC5DHotCOL1A1DustyGJA8Chemical fumesACYP2CRKLCSNK1G2CXCL1EFNA3EIF1ADFAM107BFYNGRB2HS3ST3A1PAPSS1RBM39RPSASTAT3TFF1Passive smokingADCYAP1CA10NRSN1TMEM132ADiesel exhaustLILRB2TENM4

Genes (27): ACYP2 ADCYAP1 CA10 COL1A1 CRKL CSNK1G2 CXCL1 EFNA3 EIF1AD FYN GJA8 GRB2 HS3ST3A1 IGFBP1 LILRB2 NRSN1 PAPSS1 RBM39 RPSA SCG3 ST3GAL2 ST3GAL6 STAT3 TENM4 TFF1 TMEM132A UNC5D
Column: Data_Sheet_3.XLSX-Source_data_for_Figure_3-Unnamed_3
Caption: included in Supplementary Data 2. The source data for Figure 3 are included in **Supplementary Data 3**  MR results between plasma proteins and disease risk  Click here for additional data file

Paper: PMC9120921
